Paper: PMC12749920
Gene lists read by software from the paper's tables and supplementary files (Rummagene). Names were converted to human gene symbols, whatever the organism studied; row order is not kept.

Column: 41598_2025_Article_29024.nxml-Table_1-Gene_symbol
Genes (14): ACTB, C1QC, CTSG, HP, C1QB, LTF, ZSWIM9, PRSS3, CFP, CFHR1, KRTAP13-4, AMBP, KRTAP13-2, C1QA

Column: 41598_2025_Article_29024.nxml-Table_2-Gene_symbol
Genes (13): C1QC, MPO, CFH, CFHR1, KRT14, C1S, FCGBP, C1R, C5, A2M, ITIH2, ACTA1, LPA
